Paper: PMC3708719
Source: Rummagene, which extracts columns of genes from supplementary tables. Genes are given as human symbols even where the study used another organism, and not in the table's order.

Column: 1479-7364-7-16.nxml--Gene
Caption: Among the top 1,000 SNPs, 403, 417, and 40**5**  Eleven genes shared by the top 1,000 SNPs of each populationRYR2CSMD1CDH13ROBO2RBFOX1PTPRDNPAS3PDE1CSEMA5ACTNNA2PDE4D
Genes (8): ATRNL1, RDM1, NAV2, RAB20, SORCS1, LRP2BP, PLA1A, ARSB

Column: 1479-7364-7-16.nxml--Genes
Caption: Among the top 1,000 SNPs, 403, 417, and 40**5**  Eleven genes shared by the top 1,000 SNPs of each populationRYR2CSMD1CDH13ROBO2RBFOX1PTPRDNPAS3PDE1CSEMA5ACTNNA2PDE4D
Genes (11): RBFOX1, CTNNA2, SEMA5A, ROBO2, RYR2, CSMD1, NPAS3, CDH13, PDE1C, PTPRD, PDE4D
